Paper: PMC10812948
Source: Rummagene, which extracts columns of genes from supplementary tables. Genes are given as human symbols even where the study used another organism, and not in the table's order.

Column: biomedicines-12-00129.nxml-Table_3-Symbol
Genes (41): TUBA1A, TUBA4A, SYN2, TUBB4A, SYN1, TUBB2A, TUBB, ACTC1, MAP4, ACTB, UCHL1, TUBB4B, PENK, GFAP, MAPT, TUBB6, ANK2, MAP6, MAP1A, MAP2, ACTG1, SYNPO, BASP1, MAP1B, VAMP2, TUBB3, TUBA1C, EPB41L3, BSN, SNAP91, MBP, TUBA3C, NCAM1, SLC1A2, SNAP25, VIM, RTN4, TUBA1B, EPN1, TUBB8B, GAP43
